Paper: PMC13801233
Gene lists read by software from the paper's tables and supplementary files (Rummagene). Names were converted to human gene symbols, whatever the organism studied; row order is not kept.

Column: v1.xml-Table_6-Gene
Genes (11): PRKDC, RFC4, UBE2I, PCNA, RECQL4, CCT5, NBN, ATR, ATM, TP53, DNMT1
